Paper: PMC11341980
Source: Rummagene, which extracts columns of genes from supplementary tables. Genes are given as human symbols even where the study used another organism, and not in the table's order.

Column: DataSheet_1.docx-0-Reaction_Biology_kinase_assay
Genes (15): BUB1B DAPK2 DAPK3 MAPK10 MAPK8 MAPK9 MELK MKNK2 NEK9 PLK1 PLK2 PLK3 PLK4 STK33 TNK1

Column: DataSheet_1.docx-1-Eurofins_kinase_assay
Genes (13): AAK1 MAPK10 MELK MKNK2 NEK9 NUAK1 PHKG2 PLK1 PLK2 PLK3 PLK4 STK17B TNK2
